Paper: PMC6572829
Gene lists read by software from the paper's tables and supplementary files (Rummagene). Names were converted to human gene symbols, whatever the organism studied; row order is not kept.

Column: 41467_2019_9799_MOESM5_ESM.xlsx-Biomarker_summary-Unnamed_4; 41467_2019_9799_MOESM5_ESM.xlsx-Biomarker_validation_O_Neil-Unnamed_3; 41467_2019_9799_MOESM5_ESM.xlsx-Biomarker_validation_ALMANAC-Unnamed_3; 41467_2019_9799_MOESM5_ESM.xlsx-Biomarker_validation_AZ-Unnamed_3
Caption: to deconvolute features most impactful to model predictions (Supplementary Fig. 10 and Supplementary Data **3**)  Supplementary Data 3
Genes (19): MAP2K4, PIK3CA, BRCA1, EP300, RB1, ERBB2, EGF, ALK, PTEN, APC, KRAS, CDKN2A, EGFR, TP53, AR, BRAF, NRAS, CDH1, HOXA13

Column: 41467_2019_9799_MOESM5_ESM.xlsx-Biomarker_validation_O_Neil-Unnamed_13; 41467_2019_9799_MOESM5_ESM.xlsx-Biomarker_validation_O_Neil-Unnamed_22; 41467_2019_9799_MOESM5_ESM.xlsx-O_Neil_et_al_2016_dataset-Unnamed_4
Caption: to deconvolute features most impactful to model predictions (Supplementary Fig. 10 and Supplementary Data **3**)  Supplementary Data 3
Genes (12): BRCA1, ERBB2, KRAS, EGFR, TP53, EP300, CDH1, PTEN, CDKN2A, AR, PIK3CA, EGF

Column: 41467_2019_9799_MOESM5_ESM.xlsx-Biomarker_validation_ALMANAC-Unnamed_13
Caption: to deconvolute features most impactful to model predictions (Supplementary Fig. 10 and Supplementary Data **3**)  Supplementary Data 3
Genes (5): CDH1, RB1, EGFR, ERBB2, PIK3CA

Column: 41467_2019_9799_MOESM5_ESM.xlsx-Biomarker_validation_ALMANAC-Unnamed_22; 41467_2019_9799_MOESM5_ESM.xlsx-ALMANAC_dataset-Unnamed_4
Caption: to deconvolute features most impactful to model predictions (Supplementary Fig. 10 and Supplementary Data **3**)  Supplementary Data 3
Genes (7): CDH1, AR, BRCA1, ERBB2, EGFR, PIK3CA, RB1

Column: 41467_2019_9799_MOESM5_ESM.xlsx-Biomarker_validation_AZ-Unnamed_13; 41467_2019_9799_MOESM5_ESM.xlsx-Additional_independent_AZ_data-Unnamed_4
Caption: to deconvolute features most impactful to model predictions (Supplementary Fig. 10 and Supplementary Data **3**)  Supplementary Data 3
Genes (5): ERBB2, EP300, EGFR, TP53, PIK3CA

Column: 41467_2019_9799_MOESM4_ESM.xlsx-SC1A_biomarkers_of_interest-Unnamed_2
Caption: of participants through which predictive features were nominated for each drug pair (Supplementary Data **2**)  Supplementary Data 2
Genes (21): IGF2R, KAT7, EGFR, SMARCA4, IGHMBP2, KRT20, PRKDC, AR, COL1A2, JAK2, CLASP1, ITGB3BP, PIK3CA, CABIN1, SHC2, CHEK1, NTF3, PIK3R6, PTEN, PTK2B, TBX21

Column: 41467_2019_9799_MOESM4_ESM.xlsx-SC1A_biomarkers_of_interest-Unnamed_6
Caption: of participants through which predictive features were nominated for each drug pair (Supplementary Data **2**)  Supplementary Data 2
Genes (16): PRKDC, MAP2, BRAF, PIK3C2G, TPTE, PTK2B, MTOR, EGFR, JAK2, CHEK1, FANCC, RFC3, TEK, TRPC1, CD40, IGF2R

Column: 41467_2019_9799_MOESM4_ESM.xlsx-SC1A_biomarkers_of_interest-Unnamed_10
Caption: of participants through which predictive features were nominated for each drug pair (Supplementary Data **2**)  Supplementary Data 2
Genes (14): CHEK1, JAK2, AR, MAP2, PRKDC, TEK, NR1I2, IGF2R, PIK3C2G, PIK3CD, BCL2L1, PRKCD, BMP8B, EGFR

Column: 41467_2019_9799_MOESM4_ESM.xlsx-SC1A_biomarkers_of_interest-Unnamed_14
Caption: of participants through which predictive features were nominated for each drug pair (Supplementary Data **2**)  Supplementary Data 2
Genes (14): PRKDC, CHEK1, PRKCB, PRKCD, NR1I2, MAP2K4, BCL2L1, PIK3C2G, MAP2, TEK, BRAF, NAE1, PIK3C3, EGFR

Column: 41467_2019_9799_MOESM4_ESM.xlsx-SC1A_biomarkers_of_interest-Unnamed_18
Caption: of participants through which predictive features were nominated for each drug pair (Supplementary Data **2**)  Supplementary Data 2
Genes (15): PTK2B, IGF2R, PIK3C3, PRKDC, JAK2, CMPK1, PIK3CA, TEK, CHEK1, MAP2K4, NAE1, PIK3C2G, BCL2L1, BCL2L2, RRM1

Column: 41467_2019_9799_MOESM4_ESM.xlsx-SC1A_biomarkers_of_interest-Unnamed_22
Caption: of participants through which predictive features were nominated for each drug pair (Supplementary Data **2**)  Supplementary Data 2
Genes (16): PRKCB, PRKDC, TEK, IGF2R, BCL2L2, PRKCE, PRKCQ, CMPK1, BCL2L1, PIK3C3, PIK3C2G, PTK2B, PIK3CA, NAE1, PRKCD, PIK3CD

Column: 41467_2019_9799_MOESM4_ESM.xlsx-SC1A_biomarkers_of_interest-Unnamed_26
Caption: of participants through which predictive features were nominated for each drug pair (Supplementary Data **2**)  Supplementary Data 2
Genes (12): PIK3CA, SGK3, PRKCQ, PIK3C2G, CHEK1, PIK3C2B, BRAF, PIK3CD, PRKDC, TEK, RRM1, PIK3C3

Column: 41467_2019_9799_MOESM4_ESM.xlsx-SC1A_biomarkers_of_interest-Unnamed_30
Caption: of participants through which predictive features were nominated for each drug pair (Supplementary Data **2**)  Supplementary Data 2
Genes (10): EGFR, PRKCD, BRAF, PIK3CG, CMPK1, BCL2L2, RRM1, PIK3CD, TEK, PRKDC

Column: 41467_2019_9799_MOESM4_ESM.xlsx-SC1A_biomarkers_of_interest-Unnamed_34
Caption: of participants through which predictive features were nominated for each drug pair (Supplementary Data **2**)  Supplementary Data 2
Genes (10): PIK3CD, PIK3CG, PIK3C3, PRKCB, SGK1, NAE1, CMPK1, AR, BRAF, PRKCQ

Column: 41467_2019_9799_MOESM4_ESM.xlsx-SC1A_biomarkers_of_interest-Unnamed_38
Caption: of participants through which predictive features were nominated for each drug pair (Supplementary Data **2**)  Supplementary Data 2
Genes (7): BCL2L2, RET, PRKCB, PRKCD, HDAC5, CAVIN3, AR

Column: 41467_2019_9799_MOESM4_ESM.xlsx-SC1B_biomarkers_of_interest-Unnamed_2
Caption: of participants through which predictive features were nominated for each drug pair (Supplementary Data **2**)  Supplementary Data 2
Genes (181): AKT1, BMI1, ZEB1, ALK, TTF2, AADACL3, AIFM1, SYPL1, UGT2B17, SERPINA3, MYC, IL12RB1, ERBB2, RAD21, PLPP1, ZNF703, ATF6, NLRP1, ACO1, ABCF1, NF2, PIK3CG, MAP2K6, NRG1, PTEN, ANXA1, ADA2, EP300, CENPE, ADAMTS18, SUPT3H, ABHD11, RET, APEX2, AKT3, MNT, KLF6, PSMB10, SMARCA4, MAN2B1, ETV1, ROS1, MAPK9, RHEB, CHEK1, ASNS, FGFR1, BIRC2, H2AX, PDSS1, IGF1R, MTCP1, XPO1, ABCF3, AKT2, EPHB4, TOP1, ADH1B, PALLD, CD69, CGREF1, PAN2, BCL2, AAK1, HYKK, AGA, AURKA, PPARG, AADACL4, PLAU, IQSEC3, RB1, HUWE1, PIK3R1, MYO18B, ADGRG1, ABCD1, VLDLR, JAK2, CCND1, GSTP1, IGF2R, MTOR, AGR3, NFE2L2, SLX4IP, WASHC5, BCL2L10, ISG15, MEP1A, ACTR1A, AR, OBSCN, ESR1, MUS81, SLC31A2, RYR2, ACAA2, ZC3H12A, MVP, CENPF, MAP2K2, RTEL1, PDIA5, E2F1, ANKRD50, BOLA1, CDK12, ACBD5, HERPUD1, ACOT9, PRKCQ, PIK3CA, ATM, ABHD4, TPST1, NHS, BFAR, OR4M2, MED24, MAP2K1, TNFRSF10A, ABRA, KRT8, TXNRD1, TP53, SMAP2, TEK, NPC1, ADAM2, MSH2, PRKDC, RPA4, FGFR3, ST14, CDKN2A, HDAC6, MAPK8, NUP85, XRCC1, GNAL, ABCG1, MERTK, TPD52L2, ADAM11, BCL2L1, CBL, RHOH, SFRP1, ADCYAP1, SIRAL2, AADAT, JAG1, ITPR3, PTK2B, AADAC, ABCB1, TENM1, FBXO7, B2M, TUBB, ABCB8, BCO2, ANKRD55, EGFR, KRAS, SEC63, CASP8, ANAPC4, TERT, AARS1, ATP6V0A4, ACSM4, CAV2, APC, CD44, MLEC, ARL4C, SULF2, NID2, ABCA3

Column: 41467_2019_9799_MOESM4_ESM.xlsx-SC1B_biomarkers_of_interest-Unnamed_6
Caption: of participants through which predictive features were nominated for each drug pair (Supplementary Data **2**)  Supplementary Data 2
Genes (155): FANCE, ADA, MAOA, ABCC2, ATF4, ABCF1, ABCA4, CBL, MLEC, AFF3, EDAR, FBXO7, OR13H1, ADCY7, ESR1, MAPK7, SMAD4, HNF4A, HIPK1, ABCC4, MYC, OXA1L, INA, IWS1, GZMA, OR4N4, FGFR1, TEK, HDAC8, ALAS2, APC, PIK3CG, PAN2, MAP2, FGFR3, PRKDC, IGF1R, TOP1, SLC25A14, ATRX, ATM, ROS1, ADD1, GTPBP10, JAK3, PIK3C2G, SRP54, ABHD11, OR4K5, CYP11A1, PRIMPOL, XIAP, ZNF703, PPM1E, TCF21, TXNRD1, B2M, RHOH, H2AX, ACTR2, JAKMIP1, BCL2L14, TUBB, ANXA10, KRT19, APOB, CSNK2A1, NFE2L2, ERBB2, CENPF, ATG5, DENND10, EPHA8, RET, JAK2, ABCC5, GRIN2A, BCL2L12, GYS2, DBNL, FGFR2, ASNS, ALK, SMAP2, BIRC2, CDKN2A, ABHD8, CNN3, KRAS, AARS1, KDM6A, AKT3, HMOX1, PDIA5, TP53, TUBB1, MTOR, AKT1, MTAP, C2CD2, PTEN, SMARCA4, PPARG, EGFR, PARM1, ANXA8L1, PIK3C2B, INCENP, BLZF1, KIT, BFAR, ACTA1, NIN, PTK2B, BCAS3, BCL2L1, ADK, GNAL, BCL2, CNTNAP2, HDAC9, TYMS, CHEK1, SMC1B, ACOT13, AKR1B1, BPIFB1, ADRA2C, SACK1F, ACBD5, ADAM18, ABCA13, ENOSF1, RASSF4, ASPHD2, BCAT1, IGF2R, NXN, MAP2K2, LRP2, HAL, ETS1, BRAF, APOA1, ACADM, ALDOA, UBR5, LRP1B, TFF1, WDR11, AIDA, FBN2, OR13F1, NRG1, TRAPPC11

Column: 41467_2019_9799_MOESM4_ESM.xlsx-SC1B_biomarkers_of_interest-Unnamed_10
Caption: of participants through which predictive features were nominated for each drug pair (Supplementary Data **2**)  Supplementary Data 2
Genes (143): MXD4, AKR1A1, ENO1, POLB, PPP3CC, AKR1E2, RB1, FBXO7, ALDH3A1, EPHB2, S100A9, LBP, ANAPC2, HOOK2, RAD21, HUWE1, TM9SF3, ARID1B, CDKN2A, ASS1, SGK3, BRCA2, DENND3, IGF2R, CKS2, ROS1, AR, KIT, FBXO42, TERT, PNP, SLC25A14, TP53, SLCO1A2, SMARCA1, ABI3BP, FBXW11, SMAD4, ASNS, ADAM12, B2M, SLC39A10, HDAC6, FCAR, ACSL1, HDAC9, MS4A7, OR5L2, UBE2M, NPRL2, EVI5, AKT1, NOS1AP, ABCA4, KRT19, PIK3CD, NR1I2, ADAMTSL5, PAF1, BCL2L1, RASSF1, IFNL3, PLAU, NSUN5, CMPK1, ARHGEF18, CEMIP2, ADAM11, EGFR, AKAP13, CSNK2A1, PI3, ABCA1, PIK3CB, SCN3A, MAP2, PIK3C2G, BCAR1, PRKCB, IDH2, CYLD, FGGY, AARS1, OXA1L, SYPL1, DNMT1, SMARCC1, SMC1A, NEFL, CAST, PROM1, BRD10, CYP17A1, AGL, TEK, ABCA13, SYNDIG1, FDFT1, ISG15, JAK2, ABCC6, PRKCD, AGAP6, HNRNPA2B1, A2ML1, ISL1, CHEK1, MAN2B1, LACRT, ACP1, BMP4, PAN2, TIMP3, PIK3CA, IGFBP1, CBFB, DNMT3A, ABHD14A, HMOX1, TNFSF12-TNFSF13, AASS, ANXA1, AQR, ABHD5, ADCYAP1, HSP90AA1, CDH4, ADO, ALK, PDIA5, DGLUCY, ABCG4, CYP11A1, NR3C1, ACTR3, ZNF22, ITPR2, HSPA8, PODXL, ERBB2, IQCN, PRKDC, KRAS

Column: 41467_2019_9799_MOESM4_ESM.xlsx-SC1B_biomarkers_of_interest-Unnamed_14
Caption: of participants through which predictive features were nominated for each drug pair (Supplementary Data **2**)  Supplementary Data 2
Genes (154): SACS, NFE2L2, ACADVL, ABHD10, BCL2, TNFSF12-TNFSF13, MAPK6, CDKN1A, PTEN, ADCY7, DNMT3A, EXOC4, HOOK2, ANKDD1A, RPS6, ITGA1, CTCF, SPATS2L, PAK5, GFPT1, ABL2, HDAC6, OSCAR, AKT3, PIK3C2G, ATRX, LEP, FCAR, ACBD5, CCNE1, SMAD4, PIK3CA, INTS6L, XIAP, PIK3C3, ADCY6, APOA1, ESR1, WT1, ENOX2, ARHGAP5, TAS1R1, ENTREP1, RET, PDSS2, CKS2, PTGS2, CYP1B1, PIK3CD, CSNK2A2, CDKN2A, NAE1, BRAF, TP53, CASP10, KEAP1, AK1, ABCG4, CFHR3, MSH2, C10orf120, TNF, USP11, A4GNT, PNP, SI, TAFA2, PKHD1L1, ALK, GNAS, PGAP2, ALDH3A1, PLPPR4, NR3C1, ANXA5, FGFR4, PAN2, PLA2G4A, AACS, GRIK1, MAP2, PPP3CC, HUS1, JAK2, HYOU1, NR1I2, CHEK1, PRKCB, TYMS, PTTG1, PRKCD, ATF6, BIRC3, DOCK8, MAP2K4, PIK3CB, TNFSF13, KRTAP9-3, ALG10, OXA1L, TEK, SEMG1, SH2D1B, ADAT2, PRDX1, NQO1, KRT19, HDAC8, MAP2K1, SLCO1B3, AMY1C, TLR4, TLR2, ACTRT1, ENO1, RTL9, S100A14, NCCRP1, NLRP1, EGFR, LBP, LRP1B, HDAC9, BMAL2, B2M, PRKDC, MRI1, SMC1A, CWF19L2, GTF3C1, ADAM29, ABHD1, ANKS1B, FA2H, CHAT, ABCF1, HSP90AA1, CAST, BCL2L1, USE1, TGFB1, PHLPP1, OR4M2, IDH2, PRKAG1, IDE, PDIA5, FBXO7, ACSL1, OR2AJ1, AMBRA1, RAPGEF6, AKTIP, ACAP2

Column: 41467_2019_9799_MOESM4_ESM.xlsx-SC1B_biomarkers_of_interest-Unnamed_18
Caption: of participants through which predictive features were nominated for each drug pair (Supplementary Data **2**)  Supplementary Data 2
Genes (151): ISG15, AR, CNIH1, ITPR3, HDAC8, AKT3, MAP2K1, AIDA, PPP2R1A, S100P, EGFR, EDNRA, NLRX1, TEK, PNP, CCN1, BIRC5, SMARCA4, CHEK1, ACHE, TNFSF13, WAPL, ALDH1B1, WT1, CITED4, ATRX, ROS1, ENO1, ADPRS, PAPSS2, MYG1, NAE1, ABR, TFF1, TERT, METTL23, ADAM2, ANG, IGSF1, NRAS, BRAF, RSPH6A, MAP2K4, LURAP1L, ABCC4, C12orf71, NXN, RET, SHPK, KIF14, CMPK1, KRT8, FBXO4, ADAMTS14, NPNT, OSCAR, HMOX1, B3GLCT, DNMT3A, BNC2, ACTN2, SPOP, GSTP1, PRDX1, GSTM5, VRTN, XIAP, ATF4, FSHB, ACVR1, AMOTL2, FGFR4, ACTRT1, PRKDC, FAM3D, PKHD1L1, TNFRSF25, EEF2, CSNK2A2, JAK2, POGK, GTF2A2, APOB, CDH8, SLC2A2, TP53, SLC45A2, PPARG, AARS1, BIRC3, P2RY1, ESR1, TNF, FBN2, SLC39A14, MYC, BKGD, FBXO7, ALK, CEMIP2, TMEM245, CASP8, RASSF1, PAK4, CACNG7, ASNS, AHNAK, PIK3C2G, ABCF1, RRM1, PIK3CB, PALM2AKAP2, CTNND2, PDIA5, IGF2R, MRI1, KEL, PLOD3, FANCG, NR3C1, KRAS, ATM, RPS6, LEP, OR4N4, CYLD, AADAC, PIK3CA, GATA3, ACTR3B, ZFP36, CRCT1, TLR4, RNF139, AAAS, IL12RB1, NGF, ERBB2, PLA2G4A, HSD17B10, HMGCS1, TNKS, PIK3CD, PTK2B, PIK3C3, APEX2, COL6A3, BCL2L2, OXA1L, BCL2L1, ZW10

Column: 41467_2019_9799_MOESM4_ESM.xlsx-SC1B_biomarkers_of_interest-Unnamed_22
Caption: of participants through which predictive features were nominated for each drug pair (Supplementary Data **2**)  Supplementary Data 2
Genes (134): FBN2, PTEN, ASNS, ACY3, PDIA5, PLCXD2, STAG2, PTK2B, TFF1, GSTP1, ITGAL, PIK3CB, CHRM1, CASP10, LRP12, ACBD5, PIK3CA, PIK3CD, SLC15A3, PIK3C3, PRKDC, C1QA, CTCF, TIMP3, KRAS, LRMDA, OR10G4, ABCF2, RBP1, CMPK1, RPS6, OXA1L, GRM6, OR1E2, IGF2R, CTDP1, PTGS2, SI, ABCA13, RAD21, RYR2, ENO4, AAGAB, MAP3K1, OPTN, TAF1, ANGPT2, ENO1, JAK3, NUPR1, DLL3, CAST, TYW1, AFF2, PRKCG, GRIN1, POU2F2, FAABTP, HYOU1, MYC, KRT8, RAMP1, ABCB7, HMGCS1, ABCA7, ADAM17, PPIE, TLR4, OXSR1, NR3C1, OR4K5, SLF2, ADNP, IQSEC2, AKT2, HMOX1, NSG1, TYMS, ADGRG1, AANAT, PNP, LPGAT1, PPARG, PIK3C2G, AP3S1, FBXO7, AIDA, NAE1, ABI3BP, ALDH1B1, GADD45A, SOD1, CCNA1, TEK, PHF21B, SCN3A, AAAS, AHCYL1, C10orf120, NXN, HNF4A, PPP2R5D, FDFT1, GNG7, ARAF, ALG6, PRKCB, WFS1, ALDOA, ANAPC7, CENPF, MPRIP, COG8, AARS1, FGF14, BCL2L1, PRKCE, CSNK2A1, PRKCD, BCL2L2, CENPE, ARRB1, SLC16A3, ZFP36, SMAP2, CD3E, ELP1, B2M, ALDOB, PRKCQ, HDAC1, STRN, ETNK1, GPX1

Column: 41467_2019_9799_MOESM4_ESM.xlsx-SC1B_biomarkers_of_interest-Unnamed_26
Caption: of participants through which predictive features were nominated for each drug pair (Supplementary Data **2**)  Supplementary Data 2
Genes (122): MYG1, EYA2, LHCGR, ENO1, FBXO7, ITGAE, LCK, ERBB2, ACVR2B, MYC, PDSS2, TFF1, TNFRSF10A, KLRG1, RBM15B, FANCG, NLRX1, CPSF6, RASSF1, CASP10, NFATC1, IQCN, CLCN3, BMP15, ADRA1A, AKAP12, SRP54, EDAR, ABHD5, MAP2K6, CSNK2A1, NR3C1, ACTA2, EEF2, KLF6, AARS1, PCDHB15, NRAS, KRT19, PRKCQ, ENOSF1, ANXA1, THSD1, CD3G, PRKDC, CDH1, AKTIP, EDA, KRT35, ATF4, CXCL12, BFAR, TEK, TFEC, DNMT3A, RAB21, FBXO3, TPD52L1, AANAT, PPP2R1A, BRAF, MTHFD2, KRT8, BNIP3, TLR4, RPS6, PNP, DCTN2, FGD1, CAST, SACS, PIK3C2B, CHEK1, IDE, DNAJB7, PIK3CD, MTF2, SPOP, NFATC2, ABCA13, ABCB6, OXA1L, RPL22, ELP1, CNOT6L, NUPR1, UBAC2, UBE2F, PLAU, ZNF584, ZFP36, NELFCD, THOC2, TMEM117, PIK3CA, BCAT1, BHMT, ACSL1, SMAP2, GNAS, GMDS, GRIK1, RYR2, S100P, ASIC3, PDIA5, AARS2, RRM1, CDKN2A, SEC61G, TERT, SGK3, CREB3, GSTP1, ANAPC13, ACVR1B, PIK3C3, CCNE1, WDR20, ABCA1, ARL4C, PIK3C2G

Column: 41467_2019_9799_MOESM4_ESM.xlsx-SC1B_biomarkers_of_interest-Unnamed_30
Caption: of participants through which predictive features were nominated for each drug pair (Supplementary Data **2**)  Supplementary Data 2
Genes (116): PIK3CG, ABCC5, SMAD4, AMN1, KRAS, RRM1, TNKS, H2AX, RPS6, MGST1, IFNA2, ASNS, MRI1, CYP11A1, LRP1B, CCNE1, ELP1, CYP1B1, ARHGEF12, OXA1L, TYMS, EEF2, AKR7A3, AGBL3, ANKRD13D, AACS, GSTA4, TLR4, PGAM2, ADAMTS2, PRKCD, DNMT3A, PDIA5, ENO1, FBXO7, ATP1B4, SFT2D2, MYC, OPHN1, PIK3CA, CPPED1, PLA2G4A, PAN2, DPYSL2, B2M, LRP2, TEK, BRAF, GSTP1, NCCRP1, RTN2, TXNRD1, CMPK1, PNP, CAV1, NR3C1, OR52N5, COG7, EGFR, ATF2, ABTB2, MNT, PLEKHG2, WAPL, SOD1, LTF, TMEM43, BCAS1, AADAC, PSMA2, MLEC, ADCY4, TP53, ACSL6, AKTIP, BIVM, TRAPPC11, ACO1, SMG1, SMPD2, ACY1, ZDHHC19, ADPRS, EPHB1, PRKDC, CCSER1, IER5, ITPR2, ABHD5, GRIP1, SH3BP5, ASS1, PFKFB1, PCNA, ALDOA, SDHAF3, JPH2, ATF6, AARS1, FGFR3, PLCG1, RBM15B, PIK3CD, FOXA2, CCNB3, BCL2L2, RASGRF2, ZFP36, PRKCB, ACMSD, HNF4A, TXNL4A, COG4, SPOP, TERT, ALDH3A1

Column: 41467_2019_9799_MOESM4_ESM.xlsx-SC1B_biomarkers_of_interest-Unnamed_34
Caption: of participants through which predictive features were nominated for each drug pair (Supplementary Data **2**)  Supplementary Data 2
Genes (115): ALDOA, ANXA1, AARS1, GRM8, BRAF, PTGS2, DNMT3A, PNP, HOOK2, ACHE, FBXO7, AKR1B10, HMGCS1, ANAPC7, WWC2, STARD8, MTOR, CDH2, IKZF5, ACAA2, NOSIP, NR3C1, USP11, ARHGAP9, HDAC9, CNTNAP2, SLC26A2, ANKRD50, KIT, ISG15, AR, PRDX1, NUPR1, NRXN3, NOX4, BMAL2, IFNA1, SMARCC1, CRYAB, DMBT1, BDNF, TNFSF12-TNFSF13, OXA1L, PILRA, XIAP, CD9, TPI1, MSH2, PRKCB, ITGAE, PTEN, FBXO42, UBR5, LEP, ATF6, ACBD5, SGK1, PTTG1, ENO1, MIER1, GLUD2, CFAP58, PDIA5, KRTAP9-3, PLCG1, NR4A1, CYTH1, PAX1, SRC, DOCK8, ADAMTS2, ZNF420, WFS1, TP53, SUPT5H, RGS7, ITPR2, PRKCI, ZFP36, APOB, CALCRL, TG, SYNC, AMBRA1, CFP, ATM, SLC25A14, AATF, TEK, AGPS, TLR4, AURKA, DNAJA1, TERT, CMPK1, PIK3CD, SOD1, NAE1, RASSF1, ABHD14B, ARID1B, TRIM39, PRKCQ, B2M, PIK3CG, ICA1L, ATF4, PPP2R1A, ENTPD6, C10orf120, ABTB2, PIK3C3, ACSL1, CEMIP2, KRAS

Column: 41467_2019_9799_MOESM4_ESM.xlsx-SC1B_biomarkers_of_interest-Unnamed_38
Caption: of participants through which predictive features were nominated for each drug pair (Supplementary Data **2**)  Supplementary Data 2
Genes (111): NR3C1, WFS1, ISG15, CWF19L2, CAMKMT, ADPRS, FAM234A, OXA1L, B4GALNT1, RTCB, AKNAD1, WNT2, KIF25, AFP, HYAL1, BCL2, TPD52L1, SMARCC1, MSH6, SOD1, MTHFD2, ANKRD23, MYC, ESR1, ABCD1, FOXA1, NGF, LMBRD2, CHST7, ANAPC7, TLR4, PAN2, AARS1, HDAC5, GIPC3, RBM15B, CAVIN3, RASSF1, CHAT, TSLIG3C, MELK, AIP, CNDP1, B2M, CDC50A, EFNB1, ATRX, ALDOA, GSTP1, CEMIP2, TMEM266, TNFSF10, GTF2A2, PSMD13, NPR2, CIRSR, AKAP4, TPD52L2, TUBB1, CADPS, CDKN2A, RPS6, PRKCB, MAN2B1, RET, PRKCD, MYO18B, TERT, DNMT1, RBBP9, GJB5, ACTA1, SEC63, PDIA5, DOCK1, TNFSF13, ABHD2, VCAN, FBN2, ATG5, DNMT3A, H2AX, KIT, ZFP36, DZIP1, MGST1, TFF1, ANXA1, PNP, AR, CNTNAP3B, MLEC, NMRAL1, ARAF, CRYAB, ITGAE, MAPK8, MYG1, FCAR, DKK1, TIMM22, BCL2L2, CCDC171, IL13RA1, GMFG, BCAR1, TXNRD1, AGBL1, PRKCQ, CNN3, HSPB2

Column: 41467_2019_9799_MOESM4_ESM.xlsx-SC2_biomarkers_of_interest-Unnamed_2
Caption: of participants through which predictive features were nominated for each drug pair (Supplementary Data **2**)  Supplementary Data 2
Genes (36): ERBB4, CREB3L2, MARVELD2, SOX4, BRAF, ATR, IGF2R, NTRK3, SMAD9, SHC2, BIRC3, UNC13D, MLH1, ERBB2, CLASP1, CA4, HDAC5, PTK2, HDAC4, CXCL10, BCL2L1, BRCA2, PIK3CA, TDP2, EGFR, NR1I2, PRKDC, NF1, SMARCA4, MAP2, CHEK1, SYCP2, PTEN, BIRC2, APC, FGFR3

Column: 41467_2019_9799_MOESM4_ESM.xlsx-SC2_biomarkers_of_interest-Unnamed_6
Caption: of participants through which predictive features were nominated for each drug pair (Supplementary Data **2**)  Supplementary Data 2
Genes (28): SGK3, AKT1, ERBB4, FASN, HDAC5, CHEK1, CMPK1, AKT2, BCL2L1, BIRC2, MAP2, EGFR, PIK3C3, ATR, PRKDC, ZNF460, KAT7, JAK1, KDR, LEPR, FGFR4, CAV2, ERBB2, PRKCSH, NR1I2, BIRC3, PIK3R5, PIK3CA

Column: 41467_2019_9799_MOESM4_ESM.xlsx-SC2_biomarkers_of_interest-Unnamed_10
Caption: of participants through which predictive features were nominated for each drug pair (Supplementary Data **2**)  Supplementary Data 2
Genes (24): NR1I2, FLT4, MAP2K4, HDAC4, PRKDC, MAP2K6, BRAF, PIK3CA, MAP2, ERBIN, MTOR, HDAC2, EGFR, ERBB4, KDR, ACVR2B, KIF11, BCL2L1, BIRC3, PRKCQ, AKT1, PDGFRA, ATR, BIRC2

Column: 41467_2019_9799_MOESM4_ESM.xlsx-SC2_biomarkers_of_interest-Unnamed_14
Caption: of participants through which predictive features were nominated for each drug pair (Supplementary Data **2**)  Supplementary Data 2
Genes (17): HDAC4, PDGFRA, PRKCE, PTK2, PIK3C2B, IKBKE, EGFR, NR1I2, BIRC3, BCL2L2, FASN, BCL2L1, PARP1, IGF2R, ERBB4, ATR, PRKDC

Column: 41467_2019_9799_MOESM4_ESM.xlsx-SC2_biomarkers_of_interest-Unnamed_18
Caption: of participants through which predictive features were nominated for each drug pair (Supplementary Data **2**)  Supplementary Data 2
Genes (12): PRKCE, CHEK1, JAK2, PRKDC, PIP5K1C, HDAC10, MAP2, HDAC4, EGFR, IGF2R, PTK2, ERBB4

Column: 41467_2019_9799_MOESM4_ESM.xlsx-SC2_biomarkers_of_interest-Unnamed_22
Caption: of participants through which predictive features were nominated for each drug pair (Supplementary Data **2**)  Supplementary Data 2
Genes (10): MAP2K4, MAP2, ERBB4, NR1I2, PDGFRA, PIP5K1C, AKT2, KDR, ATR, HDAC11

Column: 41467_2019_9799_MOESM4_ESM.xlsx-SC2_biomarkers_of_interest-Unnamed_26
Caption: of participants through which predictive features were nominated for each drug pair (Supplementary Data **2**)  Supplementary Data 2
Genes (6): SGK3, PRKCSH, BCL2L2, FASN, ADAM17, PDGFRA
